Paper: PMC9522865
Gene lists read by software from the paper's tables and supplementary files (Rummagene). Names were converted to human gene symbols, whatever the organism studied; row order is not kept.

Column: main.nxml--Gene_implicated
Caption: developed a 6-gene panel to screen for periodic fever syndromes that may mimic YAOS (**Table I**)  Periodic fever syndrome gene panel2MEFVTNFRSF1ANLRP3MVKNLRP12NOD2
Genes (6): MVK NLRP12 MEFV TNFRSF1A NLRP3 NOD2
